Gene lists read by software from the paper's tables and supplementary files (Rummagene). Names were converted to human gene symbols, whatever the organism studied; row order is not kept.

Genes (8): CD24 EGFR ERBB2 MET MSLN MUC1 ROR1 ZP4
Column: fimmu-16-1698146.nxml-Table_1-Target

Paper: PMC12705595
